Source: Rummagene, which extracts columns of genes from supplementary tables. Genes are given as human symbols even where the study used another organism, and not in the table's order.

Genes (66): ABCC12, ADAM23, ALDH1A2, ALS2, AOX1, APLF, AQR, ASPRV1, ATL1, BCL2L15, CASP8, CCT8L2, CDK15, CEP152, CEP78, CFAP95, COMMD8, CORIN, CYP19A1, DCAF6, DNAAF4, EHBP1, ERMP1, FGD4, GALK2, GLDN, HGD, HSPBAP1, IKZF3, ITSN1, JAML, KANK1, KMT2C, LACTB, LRGUK, LRSAM1, MAGEL2, MARCHF1, MPP4, MRPS6, OR13C8, PENK, PIERCE2, PMS1, PPP1R1B, PRKDC, RERG, RESF1, RIC1, SCG3, SDR16C5, SERPINA6, SLC27A2, SPATA31G1, SPATS2L, SPTBN5, SRRM2, SYNE2, TGS1, TMEM8B, TRAK2, UACA, USP8, VCP, VPS13C, ZNF638
Column: 12711_2022_754_MOESM2_ESM.xlsx-Table_S17-Unnamed_1
Caption: was subjected to WGS at a coverage of at least 35X (see Additional file **2**)  Additional file 2: Table S1. Statistics of the resequencing data produced by this study. Table S2. Overview of the data that were downloaded from NCBI. Table S3. Statistics of the NCBI data—according to run_ID. Table S4. Primers used in this study. Table S5. Information on the luciferase reporter assay for 10 selected potential enhancers. Table S6. siRNA sequences used in this study. Table S7. BioNano optical maps of the Luchuan pig. Table S8. Statistics of the two haplotigs in each step of assembly processes. Table S9. Size distribution of presence variations in Luchuan assembly compared with Sscrofa11.1 reference. Table S10. Predicted protein-coding genes located in the regions of Luchuan pig presence variations compared with the Sscrofa11.1 reference. Table S11. GO enrichment of genes in expanded and contracted families of Luchuan pig (qvalue < 0.05). Table S12. Statistics of the SNP dataset and Duroc genome. Table S13. Cross-validation error value. Table S14. Selected genes in eastern pig group. Table S15. Selected genes in western pig group. Table S16. (a) Enrichment pattern of genes under potential selection in pig GWAS regions; and (b) Enrichment pattern of genes under potential selection in pig QTL regions. Table S17. (a) Genes with selective signals, GWAS signals, and highly differential functional coding variants; and (b) Genes with refined selective signals and GWAS signals relevant to pig economic traits. Table S18. Information of LYZ promoter variants. Table S19. Information of the novel lncRNAs. Table S20. Differentially expressed genes between Luchuan and Duroc pigs in different tissues. Table S21. Statistics of differentially expressed genes including both mRNAs and lncRNAs. Table S22. Five types of differential isoform usage between Luchuan and Duroc in each tissue. Table S23. Enrichment of DEG promoters in highly differential variants under potential selection. Table S24. DEG that do not have highly differential functional coding but promoter variants under potential selection. Table S25. ATAC-seq reads and peaks of each sample. Table S26. GO enrichment of ATAC-seq peaks in different tissues. Table S27. Motif enrichment of ATAC-seq peaks in different tissues. Table S28. Enrichment of open chromatin regions with promoters excluded in highly differential variants under potential selection. Table S29. Significant enriched GO terms of differential ATAC-seq peaks. Table S30. (a) DEG associated with promoters with highly differential variants under potential selection; and (b) DEG associated with distal differential ATAC-seq peaks with highly differential variants. Table S31. Identification of putative functional lncRNAs in pig genome by integrative analysis. Table S32. Alternative splicing under selection in the ± 2 bp region of the relevant intron/exon junctions

Genes (1539): AAK1, AARD, ABCA1, ABCA3, ABCA7, ABCC12, ABCC9, ABHD12B, ABHD17A, ABHD2, ABL2, ACKR5, ACOXL, ACSF3, ACTC1, ACTL6B, ACTR2, ACTR6, ACTR8, ADAM10, ADAM17, ADAM22, ADAM23, ADAMTS17, ADAMTS2, ADAMTSL5, ADARB2, ADCY10, ADCY9, ADD2, ADGRE1, ADK, ADPGK, ADRB1, ADTRP, AEBP2, AEN, AFAP1, AFG1L, AFP, AFTPH, AGBL1, AHRR, AKAP19, AKAP6, AKR1D1, ALB, ALDH1A2, ALDH1L1, ALG5, ALS2, AMDHD2, ANKAR, ANKHD1, ANKIB1, ANKRD11, ANKRD13D, ANKRD52, ANKS3, ANO4, ANPEP, ANTKMT, ANTXR1, AOAH, AOX1, AP3S2, AP4B1, AP4E1, AP5M1, APBA1, APBA2, APBB3, APC2, APLF, APOD, APOF, AQP9, AQR, ARAP1, ARF6, ARFGAP1, ARHGAP10, ARHGAP45, ARHGAP9, ARHGDIG, ARHGEF12, ARHGEF25, ARHGEF33, ARHGEF39, ARID3A, ARID3B, ARIH1, ARK2N, ARL10, ARMC10, ARMC7, ARRDC2, ASAP2, ASB7, ASCL2, ASIC5, ASNSD1, ASPN, ASPRV1, ASTN1, ATF7IP, ATG16L2, ATL1, ATM, ATP10D, ATP12A, ATP13A3, ATP13A4, ATP13A5, ATP5F1D, ATP6V0C, ATP8B3, ATP8B4, ATP9B, ATXN1, AUH, AUP1, AVPR1B, AXIN1, AZU1, B3GALT5, B4GALNT1, BAHD1, BAIAP3, BANF1, BARX1, BAZ2A, BBS4, BBS9, BCL11A, BCL2L11, BCL2L15, BCL7C, BHLHE23, BICD1, BICD2, BICDL2, BLTP3B, BMP4, BMPER, BNIP2, BRCA1, BRD9, BRICD5, BRMS1L, BRWD1, BTBD3, BZW1, C11orf65, C16orf90, C19orf25, C1QL2, C1QTNF8, C1orf185, C2CD2, C2orf42, C3orf70, C5orf47, C8orf34, C9orf40, CAAP1, CABLES2, CACNA1D, CACNA1H, CACNA2D3, CADM4, CAP2, CAPN15, CAPN3, CAPRIN1, CAPS, CAPZA1, CARD19, CARNMT1, CARNS1, CASKIN1, CASKIN2, CASP10, CASP8, CATSPER1, CBLB, CBX5, CCDC107, CCDC124, CCDC127, CCDC14, CCDC142, CCDC154, CCDC186, CCDC33, CCDC50, CCDC66, CCDC68, CCDC91, CCDC93, CCNB2, CCND1, CCNDBP1, CCNF, CCPG1, CCSER2, CCT8L2, CD14, CD207, CD247, CD276, CD3D, CD3E, CD3G, CD63, CD72, CD81, CDAN1, CDC50B, CDH4, CDIP1, CDK10, CDK12, CDK15, CDK2, CDKL1, CDKN2A, CDKN2B, CDKN2C, CDKN3, CDYL, CEBPB, CEBPD, CEP128, CEP152, CEP41, CEP72, CEP78, CERS3, CFAP100, CFAP58, CFAP65, CFAP95, CFD, CFLAR, CGNL1, CHAC1, CHCHD3, CHCHD5, CHCHD7, CHD8, CHDH, CHMP1A, CHP1, CHPF2, CHRNA4, CHST14, CHTF18, CIAO3, CIMIP2B, CIRBP, CKAP2L, CLCF1, CLCN7, CLDN6, CLDN9, CLEC4F, CLK1, CLK4, CLPTM1L, CLTB, CMKLR2, CNIH1, CNN2, CNNM2, CNR1, COL18A1, COL3A1, COL5A2, COMMD4, COMMD8, COP1, COPG2, COPS2, CORIN, COX17, COXFA4L2, CPA1, CPA2, CPA5, CPA6, CPE, CPEB4, CPNE7, CPSF3, CPSF6, CRAMP1, CREB1, CREBRF, CREG1, CRLF3, CRYGN, CRYZL1, CSK, CST6, CSTB, CTF1, CTSO, CTTNBP2NL, CTXN2, CYFIP2, CYP11A1, CYP19A1, CYP1A2, CYP7B1, DAAM1, DAZAP1, DBN1, DCAF1, DCAF6, DCC, DCLRE1B, DCTN2, DCUN1D2, DDC, DDIT3, DDX49, DDX6, DECR2, DEF8, DEPDC1, DEPDC4, DERA, DHX35, DIDO1, DLL3, DLL4, DMAC2L, DMRT1, DMRT3, DMRTA1, DMXL2, DNAAF2, DNAAF4, DNAH7, DNAI7, DNAJA2, DNAJA3, DNAJB1, DNAJC14, DNAJC17, DNAJC19, DNAJC5B, DNAL1, DNASE1, DNASE1L2, DND1, DNM1L, DOCK1, DOCK2, DOCK8, DOK1, DOK3, DONSON, DOP1B, DPEP1, DPF3, DPH5, DPH6, DPP10, DPP3, DPT, DPY19L1, DPY19L2, DRAM1, DRC4, DRC9, DTX3, DYRK1A, DYSF, E4F1, EAF2, ECI1, ECM2, EDC3, EDNRB, EEF1B2, EFNA2, EHBP1, EHD4, EID1, EID2, EIF1AD, EIF2B2, EIF4EBP3, ELAC1, ELANE, ELAVL4, ELMO1, EME2, EML4, EMX1, EN1, ENTREP2, EPB42, EPHA5, EPHB1, EPHB4, EPO, EPS15, ERBB2, ERBB3, ERC2, ERG, ERGIC1, ERMP1, ERP44, ESR1, ESR2, ESRRB, ESYT1, ETFDH, ETFRF1, ETHE1, EXD1, EXOC1L, EXOC3, EXOC4, EXOC5, EXOC6B, EXOSC8, F12, FAF1, FAHD1, FAM120A, FAM174C, FAM177A1, FAM185A, FAM227B, FAM81A, FANCA, FANCI, FBLN7, FBN1, FBXL13, FBXL16, FBXL19, FBXO22, FBXO33, FBXO48, FBXW11, FCHO2, FGD3, FGD4, FGF12, FGF18, FGF19, FIGLA, FIGNL1, FLACC1, FLYWCH1, FLYWCH2, FMN1, FMNL2, FNDC3A, FNDC3B, FOCAD, FOS, FOXA1, FOXB2, FOXC1, FOXC2, FOXL1, FOXO1, FOXQ1, FRZB, FSHB, FSIP1, FSIP2, FSTL3, FSTL5, FTO, FXR1, FYN, FZD5, GABBR2, GABPB1, GABRB1, GABRP, GAL3ST3, GALK2, GALNT11, GALNT13, GAMT, GAP43, GAPVD1, GARIN3, GAS2L3, GATA5, GATAD2A, GDF11, GFOD1, GFPT2, GGA3, GID8, GIGYF1, GIPC1, GJD2, GLDN, GLI1, GLI3, GLIS2, GLIS3, GLS, GLS2, GLYR1, GMDS, GNAI2, GNB2, GNB4, GNG13, GNG2, GNPTAB, GNPTG, GOLGB1, GORAB, GP5, GPD2, GPHB5, GPR156, GPR160, GPR161, GPR17, GPR176, GPT2, GPX4, GRB10, GRB2, GRB7, GREM1, GRIA2, GRIN3B, GRK2, GRK6, GRM8, GRP, GSDMB, GSK3B, GSTO1, GSTO2, GSTZ1, GTF2A2, GUCY1A1, GUCY1B1, GULP1, H1-7, HACD2, HACD3, HAGH, HAGHL, HAPLN4, HARS1, HARS2, HAVCR2, HBM, HBQ1, HBZ, HCFC1R1, HCLS1, HDC, HDIP1, HGD, HIBCH, HIF1A, HIGD2A, HIPK1, HK2, HK3, HMOX2, HNRNPH1, HNRNPLL, HPSE2, HS3ST6, HS6ST1, HSPA5, HSPBAP1, HTR3A, HTR3B, HTRA2, HYCC2, IAH1, IAPP, IARS1, ICE2, IFI35, IFT140, IFT38, IFT74, IGF1, IGF1R, IGFALS, IGFBP7, IGSF11, IK, IKBKE, IKZF1, IKZF3, IKZF4, IL12RB1, IL12RB2, IL17RB, IL1A, IL23A, IL33R, IL9R, ILDR2, IMPDH1, INA, INHBC, INHBE, INO80, INO80D, INPP1, INPP5D, INSM2, INSYN2B, INTS14, INVS, IPO9, IPPK, IQCB1, IRF5, IRGQ, ISG20, ISL2, ISLR, ISLR2, ITFG1, ITIH1, ITIH3, ITIH4, ITPKA, ITPRIP, ITSN1, IVD, IWS1, JAK2, JAML, JMJD8, JPT2, KANK1, KCNC2, KCNH5, KCNIP1, KCNJ15, KCNJ8, KCNMA1, KCNMB1, KCNN1, KCNQ1, KCNQ2, KCP, KCTD2, KCTD5, KDM2A, KDM4C, KIAA2012, KIF5A, KIFAP3, KISS1R, KLB, KLF14, KLF16, KLF7, KLHDC1, KLHDC10, KLHDC2, KMT2C, KRAS, KREMEN2, L2HGDH, LACTB, LAMTOR5, LARP6, LBX2, LCLAT1, LCORL, LCP2, LEMD3, LEO1, LGALS13, LGALSL, LIMS2, LINS1, LIPC, LMAN1L, LMF1, LOXL1, LOXL3, LPCAT1, LRAT, LRCH1, LRCH3, LRFN4, LRGUK, LRMDA, LRP1, LRR1, LRRC14B, LRRC15, LRRC17, LRRC19, LRRC28, LRRC4, LRRC49, LRRC9, LRSAM1, LSAMP, LTBP2, LTBP4, LTC4S, LTO1, LUC7L, LYN, LYPD3, LYSMD2, LYZ, M1AP, MAGEL2, MAGI2, MAGI3, MAML1, MAN2C1, MANEA, MANF, MAP4K3, MAP4K5, MAPK4, MAPK6, MAPK8IP3, MAPK9, MAPKAP1, MAPKBP1, MAU2, MBD2, MBD6, MC1R, MC4R, MCM4, MCRIP2, MDGA2, ME2, MED1, MED16, MED7, MEIOB, MEIS1, MEST, METRN, METTL21A, METTL26, MEX3C, MFGE8, MFN1, MFSD6, MGA, MGAT4B, MGRN1, MIDEAS, MIDN, MIF4GD, MINDY2, MIP, MIPOL1, MISP, MKLN1, MKRN3, MLH3, MLLT3, MLST8, MMP19, MMP25, MOGS, MORC3, MOS, MPG, MPP4, MPZL2, MPZL3, MRGBP, MRNIP, MRO, MRPL11, MRPL28, MRPS34, MRPS6, MRPS7, MSRB1, MSRB3, MSTN, MSX2, MTFMT, MTHFSD, MTPAP, MYDGF, MYEF2, MYL6, MYLK4, MYO1A, MYO1E, MYO5A, MYO5C, MYO7B, MYO9A, NAA30, NAA60, NAALADL2, NAB1, NAB2, NABP2, NAF1, NAP1L1, NAPEPLD, NARS1, NAT10, NAV1, NBR1, NCAPG, NCOA2, NDN, NDST4, NDUFA11, NDUFAF1, NDUFB10, NDUFB7, NDUFS1, NDUFS7, NDUFV3, NEDD4, NEIL1, NEMF, NEMP1, NETO2, NEUROD2, NFATC1, NFIL3, NFXL1, NGRN, NHERF2, NIBAN2, NIF3L1, NIN, NINJ1, NIPSNAP3B, NISCH, NKAIN4, NKD2, NKX2-5, NLRC3, NLRP3, NME3, NME4, NMRAL1, NMRK1, NOA1, NOL8, NOXO1, NPAS4, NPAT, NPRL3, NPS, NPTN, NR1H4, NR2E1, NR3C2, NR4A2, NR4A3, NR5A1, NR6A1, NRF1, NRG4, NRROS, NSG2, NT5C2, NT5DC2, NT5DC4, NTHL1, NTN3, NUB1, NUBP2, NUDT16L1, NUP35, NUP37, NUP85, NUSAP1, NXPH4, OAZ2, OGDHL, OGFR, OGN, OIP5, OMD, ONECUT2, ONECUT3, OPA1, OR13C8, OR14K1, OR1F1, OR2C1, ORAI3, ORC2, ORMDL3, OSBPL11, OSGEPL1, OSR1, OSTF1, PAF1, PAIP2, PAIP2B, PAK2, PALM, PAN2, PAPPA2, PAPSS1, PAQR4, PARD6B, PARP6, PARPBP, PBRM1, PC, PCBP1, PCLAF, PCSK2, PCSK4, PCSK5, PCSK6, PCYT1A, PDCD4, PDCD6, PDE3A, PDE9A, PDGFC, PDGFRA, PDIA2, PDIA5, PDLIM7, PDPK1, PDXK, PEDS1, PELI3, PENK, PEX5L, PGAP3, PGAP6, PGF, PGM5, PGP, PHACTR1, PHC3, PHF2, PHKB, PHLDA1, PHLDB3, PHTF1, PIERCE2, PIGB, PIGQ, PIGX, PIK3C2G, PIKFYVE, PIP4K2C, PIP5K1B, PKD1, PKM, PKMYT1, PKN1, PKNOX1, PLA2G4B, PLA2G4E, PLAA, PLAAT1, PLAG1, PLAUR, PLB1, PLBD1, PLCL1, PLCZ1, PLD1, PLEKHA5, PLEKHG2, PLEKHM3, PLOD2, PLPPR1, PLPPR3, PMCH, PMEL, PML, PMS1, PNMA1, PNMT, POGK, POLE2, POLG, POLR1B, POLR2B, POLR2E, POLR2M, POLR3K, POMT2, POP7, POPDC2, POU2F1, PPID, PPL, PPP1CA, PPP1R12A, PPP1R14C, PPP1R1B, PPP2R3C, PPP2R5E, PPP4R4, PRDM15, PREX2, PRKCD, PRKCI, PRKDC, PRMT2IP, PRPF40A, PRR35, PRR7, PRRX1, PRSS21, PRSS22, PRSS27, PRSS33, PRSS41, PRSS57, PRTG, PRTN3, PSAT1, PSEN1, PSMA6, PSMA8, PSTPIP1, PTAR1, PTBP1, PTGER1, PTGES3L, PTH2R, PTPDC1, PTPN1, PTPN9, PTPRB, PTPRD, PTPRS, PTX4, PUM3, PYGL, PYM1, PYROXD1, R3HDM2, R3HDM4, RAB11FIP3, RAB26, RAB27A, RAB27B, RAB2B, RAB3B, RAB8B, RABL3, RAD21, RAD54L2, RAD9A, RALGAPA1, RANBP17, RANBP3, RANBP9, RASAL2, RASGEF1C, RASGRP1, RASSF5, RAX, RBBP8NL, RBM15, RBM15B, RBM25, RBM46, RBMS2, RBPMS2, RCE1, RCL1, RCN2, RDH14, RDH16, RDH5, REC114, RECQL5, REEP6, RELCH, RERG, RESF1, REST, REXO1, RFC1, RFK, RFX3, RFX7, RGS14, RHBDF1, RHBDL1, RHCG, RHEB, RHEX, RHOJ, RHOT2, RHOV, RIC1, RIPOR3, RLBP1, RND2, RNF11, RNF111, RNF151, RNF180, RNF182, RNF41, RNPS1, ROGDI, RORA, RORB, RP9, RPE65, RPGRIP1L, RPL13, RPL26L1, RPL27, RPL36AL, RPL3L, RPRM, RPS15, RPS16, RPS20, RPS26, RPS6KA4, RPS6KB2, RPS6KL1, RPUSD1, RRP1B, RSBN1, RSPO1, RTF1, RTKN, RTN1, RUFY1, RUNDC1, RUNX1, RUSC2, RXRG, SAFB2, SAMD15, SARNP, SART1, SAV1, SBNO2, SCAPER, SCG3, SCG5, SCTR, SCUBE1, SCYL3, SDHA, SDR16C5, SEC22A, SECISBP2L, SELENOV, SELL, SEMA3E, SEMA3F, SEMA5B, SEMA6B, SENP5, SENP8, SERBP1, SERPINA6, SERPINB11, SERTAD2, SETD1A, SF3B2, SFMBT1, SFR1, SFT2D2, SFXN5, SGO2, SH3PXD2A, SH3PXD2B, SHC3, SHCBP1, SHKBP1, SHMT2, SHOC2, SIAH1, SIM2, SIMC1, SIN3A, SIPA1L1, SIRT5, SIT1, SKIL, SLC12A1, SLC12A7, SLC12A8, SLC15A2, SLC16A1, SLC16A4, SLC16A5, SLC17A9, SLC1A1, SLC20A1, SLC23A1, SLC23A2, SLC24A5, SLC25A19, SLC25A21, SLC27A2, SLC30A4, SLC30A7, SLC34A1, SLC35A4, SLC38A3, SLC39A5, SLC41A3, SLC49A4, SLC5A3, SLC6A15, SLC6A18, SLC6A19, SLC6A3, SLC9A3, SLC9D1, SLCO1A2, SLX4, SMAD4, SMARCA2, SMARCC2, SMARCD3, SMKR1, SNAPC1, SND1, SNRNP25, SNRPA1, SNUPN, SNX3, SNX33, SNX4, SON, SORCS1, SORCS3, SOS1, SOS2, SOX17, SOX5, SOX8, SP1, SPATA16, SPATA2L, SPATA31G1, SPATA6L, SPATA7, SPATS2L, SPDL1, SPG21, SPG7, SPIDR, SPINT1, SPIRE2, SPMIP7, SPPL2A, SPRED1, SPRED2, SPRYD4, SPSB3, SPTBN2, SPTBN4, SPTBN5, SQSTM1, SRA1, SRL, SRP54, SRRM2, SRRM5, SS18, SSH3, SSMEM1, SSTR5, ST7L, ST8SIA3, STAB1, STAC3, STARD10, STARD3, STAT2, STAT6, STC2, STK10, STK17B, STK3, STN1, STOML1, STRA6, STRADB, STRIP2, STUB1, STX17, STXBP5L, SUGP1, SUMO2, SUOX, SUPT16H, SUPT20H, SUPT5H, SUSD3, SUZ12, SVIL, SYNDIG1L, SYNE2, SYNGR3, SYT10, SYT12, SYT6, TAC3, TADA1, TAF4B, TAL2, TAOK3, TASOR, TBC1D10C, TBC1D21, TBC1D9B, TBL3, TBX20, TCAP, TCF12, TCF25, TCF4, TCFL5, TDO2, TECR, TEDC2, TEK, TEKT4, TELO2, TENM3, TERT, TESK1, TET3, TFAP4, TFDP1, TFPI, TFR2, TFRC, TGFA, TGS1, THBS1, THOC6, THSD4, TIGD7, TIMELESS, TIMM50, TIPE1, TIPE3, TIPRL, TKTL2, TLE1, TLE4, TLL1, TLN2, TLX3, TM6SF2, TMA16, TMC1, TMCO1, TMCO5A, TMCO6, TMED8, TMEM106A, TMEM131L, TMEM204, TMEM209, TMEM237, TMEM259, TMEM260, TMEM266, TMEM38B, TMEM62, TMEM68, TMEM87A, TMEM8B, TMEM94, TMOD2, TMOD3, TMPRSS11A, TMPRSS11F, TNFRSF11A, TNFRSF12A, TNFSF10, TNNC1, TNPO1, TNS3, TOX, TPM1, TPPP, TRABD2B, TRAF7, TRAK2, TRAM1, TRAP1, TRHDE, TRIM29, TRIP13, TRIP4, TRPC4, TRPM3, TRPM5, TRPM6, TRPS1, TSC2, TSEN54, TSPAN3, TSPEAR, TSR3, TSSC4, TTBK2, TTC14, TTC23, TTC31, TTC39A, TTL, TTLL4, U2AF1, UACA, UBALD1, UBE2G2, UBE2I, UBE2V2, UBE2W, UBE3A, UBE4A, UBN1, UBR1, UBTD2, UBXN2B, UGP2, UIMC1, UNC13C, UNC5A, UPF1, UQCC4, UQCC5, UROC1, USP13, USP28, USP3, USP50, USP8, UTP20, UTP6, VASN, VAT1, VCP, VDR, VLDLR, VMAC, VPS13B, VPS13C, VPS18, VPS26C, VPS39, VPS54, VPS8, VPS9D1, VWC2, WASHC3, WBP1, WDPCP, WDR18, WDR19, WDR24, WDR33, WDR37, WDR4, WDR55, WDR7, WDR86, WDR89, WDR90, WFIKKN1, WIF1, WLS, WNK2, XRCC1, YLPM1, YTHDF1, ZAN, ZBTB16, ZBTB20, ZBTB39, ZC3H10, ZCCHC2, ZFP36, ZFYVE1, ZFYVE19, ZFYVE9, ZMAT2, ZNF148, ZNF174, ZNF200, ZNF205, ZNF213, ZNF236, ZNF263, ZNF276, ZNF354C, ZNF366, ZNF428, ZNF484, ZNF575, ZNF576, ZNF598, ZNF609, ZNF638, ZNF641, ZNF710, ZNF770, ZNF800, ZPBP, ZPBP2, ZSCAN10, ZSWIM6, ZXDC
Column: 12711_2022_754_MOESM2_ESM.xlsx-Table_S17-Unnamed_13

Genes (226): AARD, ABHD12B, ACTC1, ADAMTS17, AEN, AKAP19, AP5M1, AQP9, ARHGEF25, ARID4A, ARL10, ASNSD1, ASPN, B4GALNT1, BICD1, BZW1, C1orf185, C2orf69, CAPN3, CAPZA1, CASP10, CCDC14, CCNB2, CCNF, CCPG1, CD14, CD247, CD3D, CD3G, CD63, CDC50B, CDKN2B, CEBPD, CFLAR, CHST14, CLDN1, CLK1, CNN2, COMMD4, COPS2, COX17, CPA1, CPA6, CPEB4, CPSF6, CREB1, CREBRF, CREG1, CST6, CSTB, CTTNBP2NL, CYTIP, DDC, DECR2, DEF8, DMXL2, DPT, DRAM1, EAF2, EDNRB, EFNA2, EHD4, ESR2, ETFRF1, EXD1, EXOC5, F12, FAM81A, FBN1, FBXO48, FLACC1, FLYWCH2, FMNL2, GABRP, GALNT5, GDF11, GPD2, GPR17, GPT2, GRB10, GRK6, HACD2, HAVCR2, HBQ1, HCLS1, HGF, HSPA5, HYCC2, IAPP, IFI35, IFT140, IL1RAP, IL33R, ILDR2, ISLR2, ITPRIP, KCNH5, KLF14, KLHDC1, KRAS, LCMT2, LCORL, LCP2, LRR1, LRRC14B, LRRC9, LTC4S, LYN, LYSMD2, MAMDC2, MAPK4, MGAT4B, MLST8, MNS1, MORC3, MPG, MPZL3, MRPL11, MYEF2, MYO7B, NAA60, NAP1L1, NCAPG, NDUFB7, NDUFV3, NEMF, NHERF2, NINJ1, NKD2, NPRL3, NR4A2, NRROS, NT5C2, OGN, OMD, ONECUT1, ORAI3, ORC2, ORMDL3, PAPPA2, PARD6B, PARPBP, PCLAF, PCSK2, PDGFC, PDLIM7, PEDS1, PHC3, PHLDA1, PKD1, PML, POPDC2, PPP1CA, PSAT1, PSTPIP1, PTX4, RAB8B, RAD21, RASGRP1, RBM25, RFX7, RHEX, RHOJ, RHOV, RIPOR3, RLBP1, RND2, RPGRIP1L, RPL27, RPS6KL1, RTKN, RUNX1, SCAPER, SDHA, SELL, SEMA6B, SFR1, SHOC2, SIM2, SIT1, SLC12A7, SLC15A2, SLC30A4, SLC41A3, SNAPC1, SNRNP25, SPATA2L, SPG7, SPINT1, SPPL2A, SPTBN2, SQSTM1, SRL, STK17B, SUSD3, SYT12, TAF4B, TASOR, TBC1D10C, TECR, TEK, TEKT4, TESK1, TIPE1, TMC1, TMEM260, TMOD2, TNNC1, TRAM1, TTC14, TTC39A, TYW5, UBR1, UGP2, UQCC5, VAT1, VDR, WBP1, WDR4, WFIKKN1, WIF1, ZC3H10, ZNF598, ZNF770, ZNF800, ZPBP
Column: 12711_2022_754_MOESM2_ESM.xlsx-Table_S24-Unnamed_4

Genes (321): AARD, ABCC12, ABHD12B, ACTC1, ADAM23, ADAMTS17, ADAMTSL5, AEN, AKAP19, ALDH1A2, AMDHD2, ANPEP, AP5M1, APLF, APOD, AQP9, ARHGAP9, ARHGEF25, ARID4A, ARL10, ASNSD1, ASPN, ASPRV1, ATM, AUH, B4GALNT1, BICD1, BRCA1, BZW1, C1orf185, C2orf69, CAPN3, CAPZA1, CASP10, CASP8, CCDC14, CCDC186, CCDC66, CCNB2, CCNF, CCPG1, CD14, CD247, CD3D, CD3G, CD63, CD72, CDC50B, CDK15, CDKN2B, CEBPD, CEP152, CFLAR, CHST14, CIMIP2B, CLDN1, CLK1, CMKLR2, CNN2, COMMD4, COMMD8, COPS2, CORIN, COX17, CPA1, CPA6, CPEB4, CPNE7, CPSF6, CREB1, CREBRF, CREG1, CST6, CSTB, CTTNBP2NL, CYTIP, DDC, DECR2, DEF8, DMXL2, DNAH7, DNAI7, DPT, DRAM1, EAF2, ECM2, EDNRB, EFNA2, EHD4, ESR2, ETFRF1, EXD1, EXOC5, F12, FAM81A, FBN1, FBXO48, FLACC1, FLYWCH2, FMNL2, FOS, FSHB, GABRP, GALK2, GALNT5, GAMT, GDF11, GPD2, GPR17, GPT2, GRB10, GRK6, GSDMB, GTPBP8, HACD2, HAGH, HAPLN4, HAVCR2, HBQ1, HCLS1, HDC, HGD, HGF, HSPA5, HYCC2, IAPP, IFI35, IFT140, IKBKE, IKZF3, IL1RAP, IL33R, ILDR2, ISLR, ISLR2, ITIH4, ITPRIP, JAML, KCNH5, KCP, KIAA0586, KIAA2012, KLF14, KLHDC1, KRAS, LACTB, LCLAT1, LCMT2, LCORL, LCP2, LMAN1L, LRCH1, LRG1, LRGUK, LRR1, LRRC14B, LRRC19, LRRC9, LTC4S, LYN, LYSMD2, LYZ, MAGEL2, MAMDC2, MAN2C1, MANEA, MAPDA, MAPK4, MAPK6, MGAT4B, MIPOL1, MLST8, MNS1, MORC3, MPG, MPP4, MPZL2, MPZL3, MRO, MRPL11, MYEF2, MYO7B, NAA60, NAP1L1, NCAPG, NDUFB7, NDUFS7, NDUFV3, NEDD4, NEIL1, NEMF, NHERF2, NINJ1, NKD2, NLRP3, NPAT, NPRL3, NR4A2, NRROS, NT5C2, OGN, OMD, ONECUT1, ORAI3, ORC2, ORMDL3, PAPPA2, PARD6B, PARPBP, PCLAF, PCSK2, PDGFC, PDLIM7, PEDS1, PENK, PHC3, PHKB, PHLDA1, PKD1, PML, PMS1, POPDC2, PPP1CA, PRKDC, PSAT1, PSTPIP1, PTX4, PYROXD1, RAB8B, RAD21, RASGEF1C, RASGRP1, RBM25, RESF1, RFX7, RHEX, RHOJ, RHOV, RIPOR3, RLBP1, RND2, RPGRIP1L, RPL27, RPS6KL1, RTKN, RUNX1, SCAPER, SDHA, SDR16C5, SELL, SEMA6B, SERPINA6, SFR1, SGO2, SHCBP1, SHOC2, SIM2, SIT1, SLC12A7, SLC15A2, SLC25A19, SLC25A21, SLC27A2, SLC30A4, SLC39A5, SLC41A3, SLCO1A2, SNAPC1, SNRNP25, SPATA2L, SPG7, SPINT1, SPMIP7, SPPL2A, SPTBN2, SQSTM1, SRL, STK17B, STRC, SUSD3, SYT12, TAF4B, TASOR, TBC1D10C, TECR, TEK, TEKT4, TESK1, TGM5, THSD4, TIPE1, TMC1, TMEM106A, TMEM260, TMOD2, TNNC1, TRA2A, TRAM1, TTC14, TTC23, TTC39A, TTLL4, TYW5, UACA, UBR1, UGP2, UQCC5, VAT1, VDR, VPS13C, WBP1, WDR4, WDR76, WFIKKN1, WIF1, ZC3H10, ZNF484, ZNF598, ZNF770, ZNF800, ZPBP
Column: 12711_2022_754_MOESM2_ESM.xlsx-Table_S30-Unnamed_4

Paper: PMC9476355 (part 1 of 2)
